Source: Rummagene, which extracts columns of genes from supplementary tables. Genes are given as human symbols even where the study used another organism, and not in the table's order.

Genes (11): HDAC1, HDAC2, HDAC3, HDAC4, HDAC5, HDAC6, HDAC7, HDAC8, SIRT1, SIRT6, SIRT7
Column: gkw922.nxml--Upregulated_in_cancer
Caption: the expression of, or catalytic activity of, DNA repair proteins will be discussed (Table **2**)  Effect of HDACs and SIRTs on proteins involved in the DNA damage response and DNA repairHDAC1HDAC2HDAC3HDAC4HDAC6HDAC10SIRT1SIRT6

Genes (8): HDAC1, HDAC10, HDAC2, HDAC3, HDAC4, HDAC6, SIRT1, SIRT6
Column: gkw922.nxml--HDACi

Paper: PMC5137451
